Paper: PMC13793261
Source: Rummagene, which extracts columns of genes from supplementary tables. Genes are given as human symbols even where the study used another organism, and not in the table's order.

Column: 41467_2026_78927_MOESM1_ESM.pdf-29-alt_codon
Genes (12): AGA, AGT, ATM, CGA, DOCK11, GAA, GCA, GCG, MPG, QPCT, SERPINA1, TAT
